Paper: PMC10963470
Gene lists read by software from the paper's tables and supplementary files (Rummagene). Names were converted to human gene symbols, whatever the organism studied; row order is not kept.

Column: 10565_2024_9856_MOESM2_ESM.xlsx-Table_4-Unnamed_2
Genes (304): IL6R, CACNA2D1, CLMN, ATP6V1B1, PIK3R3, TRPC4, TAGLN, HSPA12B, PKIG, C1S, CDH1, ACTG2, GPRC5B, PEAR1, PGM5, VEGFC, MAN1A1, PHGDH, KLF13, ERBB3, EHD3, SLC43A2, RNF44, TMEM139, TCIRG1, NDUFAF2, GIMAP7, ROBO3, NUP210, LAMB3, RNASE4, AQP11, FADS2, TYRO3, GPRC5A, CASQ2, DKK2, IRAG1, TSC22D3, FABP5, CTNNAL1, SERTAD4, NUPR1, SYT4, SLIT3, CFB, FGF21, TUBA4A, TNFRSF9, PCP4L1, UNC13D, ZHX2, PDCD1, TEX2, GSTA2, CCN2, IL18, CA2, CLGN, TCAIM, TGIF1, PCK2, FMO2, HMGB3, C1QTNF2, FYB1, F2RL2, FLT1, ALX3, FDPS, MAFF, TNNC1, KRT18, IL1RN, BOC, EGLN3, BEX2, EMID1, KRT15, MPZL2, ADIRF, KCNK7, SLC43A3, ROBO1, CDKN2C, TSPAN13, VILL, ENTPD1, SCEL, HAND1, NT5E, EDN2, COL4A1, CHAC1, ST8SIA5, CD19, AKR1B1, FLNA, FUT1, ALDH2, NOSIP, CTSK, AARSD1, FNDC5, TM4SF5, DPYSL2, TLE6, TPM1, PRKAR1B, MYO5B, LRRN2, C1R, SLC12A7, PDE9A, WARS1, SHROOM1, ST14, TMEM158, SCNN1B, NUDT16, LRP3, BTD, ACTA2, S1PR5, ITIH5, SULT1A1, CLCN6, NID2, ARL4D, S100A1, PCSK7, TRIM44, PLOD2, CSRP1, KLF11, GPR65, GAS7, SLC16A11, SEMA3A, LARGE2, USH1C, SYNGR3, GATA2, THPO, SDC3, HOXA9, SLAMF9, S100A4, IL20RA, ADAMTS15, TNFRSF21, THBS1, EVA1C, CHN1, CCDC190, EMILIN2, MTUS1, ACTN1, STC2, CKB, FAM174B, PTGES, AQP1, CHRDL1, TES, TGFB1I1, DHRS9, ACSS2, PARM1, ADGRD1, ITGA7, CTHRC1, SYT1, IL22RA1, B4GALT5, SPOCK2, ACSL6, INHBE, NREP, IGSF3, BEX5, TENT5A, RHOU, REC114, CDKN1C, DOK4, TSPAN15, CD74, HSPB8, TF, BASP1, FZD1, POLR2B, DPYSL3, DHRS3, RASSF4, CYP4B1, PLEKHA6, AEBP1, FOXF2, WNT5A, RASGRF2, ISL1, CCDC149, HEBP2, SULF2, LMCD1, MYOZ2, COTL1, ITGB3, FST, NKAPL, PITX1, TTLL7, UFM1, MAMSTR, TMEM176A, KIF1A, ELOVL7, ID1, GLIPR2, DPH6, SMIM1, SYTL1, ANXA6, CCDC50, ITGA5, VCAN, PTGIS, LTBP1, ADGRL1, QPRT, IGSF5, NHSL1, EPS8L1, RSPO1, MT1E, FBLN7, MGST1, GLB1, SEMA3E, CHRD, EPHX1, OLFML2B, ZSCAN26, MYL9, HOOK1, GIMAP5, CXCL9, ALDH1L2, PDZRN3, CELF6, CSRP2, BMP4, SPSB4, PTGDR, CRIM1, SEC31B, COL8A2, IGF2, ZNHIT6, PSMB9, KLF15, DYSF, STX3, KCNK12, OSR2, CNRIP1, CCDC9B, PLCD3, RARRES1, MLXIPL, SLC20A2, ATP1B1, CNN1, ATF5, PLAT, ZNF395, CCND2, ETV1, MYH9, NPR3, FLI1, CCDC102B, PTGS2, TPM4, CA9, PLEKHA7, INHBA, ZNF711, STEAP1, TSTD1, KCNC4, PTGER4, MFAP2, TPM2, SIGLEC10, CXCL10, SLC6A17, ITGA1, IL6, IFI30, CELA3B, PLLP
